Gene lists read by software from the paper's tables and supplementary files (Rummagene). Names were converted to human gene symbols, whatever the organism studied; row order is not kept.

Genes (20): CENPH, CENPM, CEP55, ESPL1, FIGNL1, GEMIN6, HIRIP3, INCENP, IQGAP3, KIF22, MELK, NCAPD2, NCAPG2, SKA1, SMC2, SPDL1, TIMELESS, TRAIP, TTF2, ZWILCH
Column: 12672_2025_Article_1801.nxml-Table_3-Gene

Paper: PMC11747051
